Gene lists read by software from the paper's tables and supplementary files (Rummagene). Names were converted to human gene symbols, whatever the organism studied; row order is not kept.

Genes (8): BRCA1, CDH13, GATA5, MGMT, PAX5, PAX6, TP53, VHL
Column: ijo-56-03-0709.nxml--Unnamed_6

Genes (11): BRCA2, CDKN2A, ESR1, KLLN, MSH6, PAX6, PYCARD, RB1, STK11, THBS1, TP53
Column: ijo-56-03-0709.nxml--Unnamed_7

Genes (9): BRCA1, CASR, CDH13, GATA5, MGMT, PAX5, PAX6, TP53, VHL
Column: ijo-56-03-0709.nxml--Unnamed_13

Genes (10): BRCA2, CDKN2A, ESR1, KLLN, MSH6, PAX6, PYCARD, STK11, THBS1, TP53
Column: ijo-56-03-0709.nxml--Unnamed_14

Paper: PMC7010220
